Paper: PMC9473489 (part 2 of 3)
Source: Rummagene, which extracts columns of genes from supplementary tables. Genes are given as human symbols even where the study used another organism, and not in the table's order.

Column: CTM2-12-e990-s010.xlsx-five_down_DEGs_list-Unnamed_4
Caption: oocyte‐DEG list, 47 and revealed a series of overlapping DEGs (Figure 5A, see Table **S9**)  Supporting Information  Click here for additional data file
Genes (507): SYCP1, RFPL4AL1, DYRK4, NPIPB15, C1orf162, CMKLR1, ZNF735, HAP1, NPFFR2, SWI5, ZNF197, PDE9A, RFT1, TCHH, CAPRIN2, AURKC, AOX1, SPEF1, PKD1L3, COXFA4L3, MIXL1, UQCC3, YBEY, H2BC9, HSF5, YPEL5, NCBP2AS2, TOR1A, ADAD1, SIGLEC10, PCP4L1, FAM167A, SLC35H1, ELL3, RAET1L, FAM50B, POMZP3, ZNF304, HOXC9, ZNF226, CSF1R, HOXC10, PRAMEF13, H1-2, TXNL4B, MED11, CRP, WNT11, TMEM207, PRPF38A, ZNF79, USP30, EID3, PGAP2, NUP214, H3C10, GADD45B, ZNF620, DDC, FAM241B, HENMT1, ITGA4, EBLN1, CDK7, RLN3, ARHGAP10, EZHIP, H4C12, MBD3L4, TAF12, DNAJC5G, ZFP62, NR3C1, FKBP1B, ZNF365, ASCL2, ZNF618, H1-8, KLHL26, HINFP, KHDC3L, DPYSL4, PPP1R3C, TZMP1, SPACA9, ELFN1, BOD1L2, SLC25A31, FRG2, LAMA3, C8orf33, ZNF235, DMRTB1, CSNK2A2, C5orf63, MMACHC, H2AC20, PARP16, JMJD6, ULK4, DNAAF19, FRG2C, BBOF1, PRRG2, ZNF613, PRAMEF27, AKR1B1, H2BC5, ZNF200, KCNK10, ZAR1, GRAP2, PARL, RIMKLA, FMN1, ZNF705A, LMOD3, ZC2HC1B, UNC13C, LRRTM4, MAJIN, HRNR, ASXL3, H2AC17, PTTG1, ZNF10, MBLAC1, CCDC172, HDC, HOXC11, DPM3, ALG10, TBC1D14, CRYGC, ZCWPW1, RRP8, GDF9, ZNF839, RELN, PRKCG, CEMIP, DMKN, TOX4, TPD52L2, NUBP1, PDZD7, RBM4, PDE8B, SYT9, BLCAP, ANKEF1, TIGD1, PRAMEF11, TLCD5, OOEP, ZBTB37, LDHC, C19orf38, H4C8, ZNF211, IPO8, TIGD7, FCGR2A, PRAMEF15, GFRA1, H2BC15, TAFA3, PRAMEF8, RNF150, ZGLP1, MS4A8, LRTOMT, CNPY4, FITM2, MAP3K12, TDRD6, PDRG1, TSPAN5, PDCL2, TTC23L, KRT10, ZNF239, GABPB2, DGKE, PLK2, PPCDC, CNGA3, TAFA4, DCAF4L2, ZSCAN5B, EIF4E1B, JPH3, RTP1, KSR2, H1-4, EXO5, FAM86B2, IFI27L1, FGFBP3, GPATCH3, RUVBL1, GDAP1, GPX1, RAE1, USP4, CDK5RAP2, PRSS53, AZIN2, PPP1R3D, SERTAD1, BNIP1, CSNK1G1, RFPL4B, GRAP, CRMP1, SACK1E, MAP3K7CL, DYNC2H1, SOX5, TGFA, CERKL, DLEU7, FAM227B, SNUPN, ACOT2, FBXO27, OOSP2, CPLX4, GRP, USP29, CCDC177, C1orf74, PRAMEF4, RPP40, REC114, SLC12A5, IRAG2, PTTG2, OOSP1, FAIM, IRAK3, RWDD2B, PTH1R, WDR83, FAM229B, MYBL1, THBS4, PABPC1L2A, NR2E1, KLHDC9, CNTLN, NCAM2, IFT46, MGST2, VMO1, CIMAP1D, COX14, TMEM229B, KIF9, SETD9, CCNP, PABPN1L, IFT20, AHSP, HSF2BP, PCARE, CENPW, COPS9, MEIKIN, EMC9, CHRDL1, SGCG, CELA3A, APBA2, SQOR, GCM2, SYTL3, CWC15, ZCCHC17, TXNIP, ENKD1, MAGEB10, ARRDC4, ZNF16, RNF25, ZSCAN9, ACOT1, C6orf52, H2AC8, UQCC5, EMC3, TIMM29, AIFM2, B3GNT4, MRC1, RPL10L, ZNF280A, SPMIP5, PRAMEF12, ANKRD7, TMEM132D, PRAMEF6, GMNC, CNFN, EIF2B2, HARBI1, SPATA31H1, AKR1C3, BOLA1, H2BC18, NOPCHAP1, CYP4B1, DRC10, CCNO, TRUB2, E4F1, AP5S1, PHLDA2, TIMM10B, ARHGEF9, NLRP3, OR8G5, HBEGF, OSCP1, DUXA, PEX11B, HEXIM2, USP2, B9D2, EBF2, SERPINF2, NGRN, DEDD, EMC4, DAZL, PRAMEF5, OSER1, TRAPPC4, SYT2, ISG15, CPA1, RCAN2, SLC25A25, TMC3, PRR23E, DPRX, LRRC37A3, NEFM, OLFM4, SLC1A6, PCDHB2, DCDC2, TMEM129, GOSR2, ZFPM2, ZNF502, DPH3, CETN1, FSTL5, RFPL4A, H2AC6, NOP10, SLC6A3, COQ6, ZNF215, NIPAL2, TESC, UHRF2, ADGRE1, BOD1, CTNNA3, MAP1LC3B2, LEUTX, PRAMEF7, HPSE2, RNLS, MPC1L, SH3BGR, CUL1, TTC9C, CCK, DCT, URGCP, FRG2B, MLF1, SNAPC2, CNPPD1, SAXO1, MFSD2A, PRR15, CFAP184, H2AJ, PET100, AGMO, MYLIP, DHDH, TMEM202, TDRD12, TGIF2LX, H3-5, SAC3D1, MYH4, ANKRD37, KDM4E, MRPL41, OR52D1, CCDC13, FAM133A, HIRIP3, THBS2, LETM2, RPL39L, PLAAT1, VIPR2, C3orf70, VKORC1, RIIAD1, CAMSAP1, HBM, CHRNB1, TANGO6, INAFM2, THYN1, NRAP, PPIP5K1, ARMC2, H3C8, GSAP, SERTAD3, SEMA3E, SLC6A16, BTG4, TRPC7, TFAP2B, ZEB1, ABCG8, EYA2, GBA3, BPGM, EN2, KCNA7, FAM171B, VMA22, LAPTM5, CACNG8, ZNF705D, H4C11, CYP4V2, POPDC1, OST4, AMIGO1, PITHD1, BIK, ANO3, KCNC4, H2BC11, CHST15, HKDC1, KNCN, GANC, RSPH9, HOXD8, ACTN3, ZNF679, H2BC12, TUBA4B, TOM1L1, RPP25L, SCIN, BTD, PTRH1, ALDH1A2, TP53TG3D, SHISA2, MKS1, C17orf100, ANKRD22, TADA2B, MYO1H, POLR2L, IGSF10, TTC8, SLC2A4RG, SOX30, CCNB2, PRAMEF1, MCRIP2, PCNX2, SNAPC5, PRAMEF2, B3GALNT1, PCDHGA11, ZP3, H3C4, BORCS5, NPM2, MYL7, TCTN1, CFAP58, DYNLL1, RIBC2, CCDC150, APBA1, IFT38, POP5, FKBP6, TUBB8

Column: CTM2-12-e990-s010.xlsx-five_down_DEGs_list-Unnamed_5
Caption: oocyte‐DEG list, 47 and revealed a series of overlapping DEGs (Figure 5A, see Table **S9**)  Supporting Information  Click here for additional data file
Genes (15): MCF2L, AXIN2, MICALL2, RBM24, FBLN2, PRLR, ANTXRL, SHANK3, CEACAM6, CAMK4, CEP72, PTPRK, NRCAM, DSEL, MDGA1

Column: CTM2-12-e990-s010.xlsx-five_down_DEGs_list-Unnamed_6
Caption: oocyte‐DEG list, 47 and revealed a series of overlapping DEGs (Figure 5A, see Table **S9**)  Supporting Information  Click here for additional data file
Genes (276): ARHGEF10L, PIANP, RGS12, DENND2B, ZDHHC18, SEC14L4, ITGB2, MAPK8IP3, GGA1, BRD1, IFT140, CLEC18B, PIK3R2, ZC3H12A, TRIM25, EPHB6, DBP, EVI5L, LRP5, NEURL4, ARHGAP27, GRID2IP, EPHB2, ARFGAP1, SLC25A22, SCAF4, SLC6A9, ALDH4A1, ACACB, TYK2, GUCA1B, SBK1, UNKL, PROSER3, CCDC88C, ZBTB7A, PADI4, PACS1, TRPM2, CXCL2, GDPD5, RAB3IL1, TNFAIP2, CLEC16A, SRC, NUP210, ARHGEF1, SLC24A4, IKZF4, MBOAT1, WDFY4, IGHMBP2, SMTN, TNK2, CAMKK1, ABR, DHCR7, ARSA, PER1, ABCA7, UBAP2, WWP2, NTNG2, REXO1, PSD4, VWF, ADGRG3, MYO1C, RREB1, ANKRD11, RAB11B, SLC26A1, SEMA4A, ESAM, SLC12A7, ENTPD2, NCOR2, ITGAM, NFIC, SLC37A1, MEGF6, TBC1D9B, TSC22D4, MAPK13, ABCA2, M1AP, ESPL1, CLEC7A, UBE3B, PARP10, LIPE, COL18A1, STAB2, ESPN, PLOD3, CTIF, SREBF1, KIF21B, TCIRG1, STIM1, GATD1, SLC11A1, NDRG1, SLC38A10, CACNB1, KHNYN, CCDC142, POLM, CRTC2, LLGL1, ZSWIM4, FCHSD1, BDH1, SLC16A5, LZTS2, ARHGAP30, TRAM2, CELF1, PPP1R13B, GALNS, PITPNM1, KMT5C, SORBS3, EPPK1, LAMB2, PIDD1, B4GALT2, MROH6, C5AR1, NFATC1, CAPN10, PHF19, KCNQ4, MAP3K11, DEF8, LILRB2, CSF2RB, DGCR8, NISCH, ZBTB45, MDC1, OSBPL5, TOR4A, UNC13D, FAM234A, BAHD1, D2HGDH, EHMT1, ST3GAL1, CDH26, LMTK1, THBS3, SFXN5, CLCN7, CAPN1, SLC9A8, SAFB, MAP4K2, PLXNA1, PHACTR4, GOLIM4, KATNB1, MAPKBP1, STAT5A, PDE4A, CACNA1E, ADAMTS7, HIVEP3, ITGAX, EPHB4, DNAAF5, SCRIB, HELZ2, TRIM8, FCHO1, RALGDS, KLHDC7B, TSC2, RIPOR1, TP73, SGSH, TPCN2, CDK18, DTX4, SEMA7A, EHBP1L1, TMC6, CELSR2, SLC36A1, PLCG1, RIN3, SYMPK, CSF3R, AMPD2, MMP9, TSPOAP1, RAP1GAP2, CHERP, GAK, KIF18B, CPT1A, TOR2A, PREX1, TBC1D24, DAAM2, ZBTB7B, ABAT, CAPN15, RAPGEF3, CAMKK2, ZNF213, COL7A1, TMEM94, NACC1, ZXDC, SCAP, RNF44, LRRK1, ADHFE1, SEC16A, BCL3, ZFYVE28, DENND1A, PIK3R5, SLC34A1, RHPN1, SPPL2B, RANGAP1, ANKRD13D, MAP1A, AMPD3, L3MBTL1, DVL2, SIK3, KSR1, GNA12, STK10, SFSWAP, TECPR1, SEMA4B, ATP6V0C, VARS1, PRAM1, PGGHG, BRPF3, TBC1D17, SLC38A12, TXLNA, CDAN1, TNS1, FBN2, NUMBL, ATP8B3, PLAU, CPAMD8, ZCCHC2, PNKP, SAXO4, GNG7, DIP2A, EP300, GAA, TNPO2, TATDN2, HK2, DIS3L2, SLC1A4, TTC21A, KLF16, RALGPS1, SCAMP4, SPTBN5, ZNF500, CNN2, POU2F2, PFKL

Column: CTM2-12-e990-s010.xlsx-five_down_DEGs_list-Unnamed_7
Caption: oocyte‐DEG list, 47 and revealed a series of overlapping DEGs (Figure 5A, see Table **S9**)  Supporting Information  Click here for additional data file
Genes (59): ENPP2, HYDIN, ITPRID2, P2RY1, SKOR1, GLG1, PPFIBP1, ADAMTS9, ADAMTS10, PCNT, CCDC102B, TBC1D1, TMF1, TLR4, DNM3, SLC29A2, SNX33, TC2N, RAB11FIP1, U2AF1, EPB41L5, NMNAT3, FUT8, LAMC3, DISP2, NCALD, DDX59, NFATC2, GLYATL1, ALKBH3, SAMD15, ZNF391, CD36, SRBD1, USP16, ARV1, MON2, DDHD1, PPM1N, TET2, DPP6, LMO4, MIOS, TRAT1, CEP192, AIG1, SV2B, CSMD2, LIN7A, MAPK10, NDFIP2, TIGD6, DNAH5, USH2A, CAST, AJAP1, RRP15, GGPS1, ANK3

Column: CTM2-12-e990-s010.xlsx-five_down_DEGs_list-Unnamed_8
Caption: oocyte‐DEG list, 47 and revealed a series of overlapping DEGs (Figure 5A, see Table **S9**)  Supporting Information  Click here for additional data file
Genes (59): DTNBP1, GRIK4, PCBP4, ADGRB1, HSPA1L, RIMBP2, VAV3, ANKS6, NR3C2, COL1A2, MYO16, CFAP53, CDH12, ACTG2, MPP4, EDN3, FAM220A, ZFR2, TDRD9, SLC6A5, SF3B5, SLC38A8, PPP2R2C, TLE6, CABYR, RAX2, ZNF778, DNAH11, RPH3A, CCDC127, FBXO15, IL16, SPATA33, RAMP1, TMEM101, MPP2, TCL1A, HABP2, PAK6, FBLN7, BLK, FAAP24, ADCY5, CFTR, NRN1, TTC5, ZNF786, QDPR, NEK3, IVD, ERC2, GFRA2, PATL2, TAS1R1, AOAH, ABCB1, ENO3, LOXHD1, RND1

Column: CTM2-12-e990-s010.xlsx-five_down_DEGs_list-Unnamed_9
Caption: oocyte‐DEG list, 47 and revealed a series of overlapping DEGs (Figure 5A, see Table **S9**)  Supporting Information  Click here for additional data file
Genes (44): IQGAP3, GTSE1, SLC28A3, RP1L1, TWIST2, SDK1, RPS6KA2, AZU1, LCN2, ITGA9, FBXW8, MKI67, NPTXR, MPO, H1-0, ANKRD61, SV2A, TMEM191B, CD24, MPL, DOC2B, CAVIN1, PLXNA4, ERG, CEBPE, PLK1, CEACAM8, RNF217, ADGRA2, LPO, OBSCN, DDX11, BCL2L15, LTF, CD248, SCD, MCM2, TNXB, ZNF471, FOXM1, PTPRF, EGR1, PRRT4, FBN1

Column: CTM2-12-e990-s010.xlsx-five_down_DEGs_list-Unnamed_10
Caption: oocyte‐DEG list, 47 and revealed a series of overlapping DEGs (Figure 5A, see Table **S9**)  Supporting Information  Click here for additional data file
Genes (21): MRTFB, MBLAC2, MYCBPAP, TBC1D32, PLCL1, ANLN, TARBP1, MEX3B, CEP70, PHOSPHO2, ZNF749, ZGRF1, DRC11, NFXL1, FZD6, ZNF681, PTK7, NCAPG, ADGRG6, TTK, NCAPG2

Column: CTM2-12-e990-s010.xlsx-five_down_DEGs_list-Unnamed_11
Caption: oocyte‐DEG list, 47 and revealed a series of overlapping DEGs (Figure 5A, see Table **S9**)  Supporting Information  Click here for additional data file
Genes (7): KIF2C, NSG1, NRXN1, TMOD2, MUC20, HJURP, FBLN5

Column: CTM2-12-e990-s010.xlsx-five_down_DEGs_list-Unnamed_12
Caption: oocyte‐DEG list, 47 and revealed a series of overlapping DEGs (Figure 5A, see Table **S9**)  Supporting Information  Click here for additional data file
Genes (33): TAF15, ZNF841, LRRN1, MYH11, CR1, R3HDM2, TNRC6B, CAMK2G, VCL, IQCN, SYNE1, KIF13B, ARHGAP11A, KIAA0319L, OSBP2, POGZ, SLC25A34, ZNF611, DAPK2, EPN2, ATXN2, LHX4, RNF40, SYNE2, ACOT11, NR6A1, ZBTB7C, DLG4, DHX16, MICAL2, ZNF445, OTX1, GBF1

Column: CTM2-12-e990-s010.xlsx-five_down_DEGs_list-Unnamed_13
Caption: oocyte‐DEG list, 47 and revealed a series of overlapping DEGs (Figure 5A, see Table **S9**)  Supporting Information  Click here for additional data file
Genes (31): SERINC4, ENG, CUL9, CPLANE2, CDCA5, CNNM2, JAKMIP3, NEU3, INCA1, ARMC5, RASA3, LTB4R, CDK9, RSRP1, TRIM14, TMEM92, PRKD2, ZNF707, PSTPIP1, PLVAP, CEP250, IRAK2, HRH2, SMPD3, IQCC, ZNF646, PAQR7, ZFP41, MTMR3, RAD51D, KLF2

Column: CTM2-12-e990-s010.xlsx-five_down_DEGs_list-Unnamed_14
Caption: oocyte‐DEG list, 47 and revealed a series of overlapping DEGs (Figure 5A, see Table **S9**)  Supporting Information  Click here for additional data file
Genes (32): BMP15, UBE2V1, LRRC36, CNTRL, HERC6, INTU, SPIN3, GNG5, CNBD2, DOP1A, TIFA, FAM161B, CNRIP1, COL6A6, KPNA7, TMEM60, RFPL2, NR1H3, TEK, ZFP3, ZP2, SLC5A11, PAX9, DUSP19, DNAH12, DNAI7, IQUB, DCAF4L1, H1-1, PLEKHG1, SYCP2, THAP10

Column: CTM2-12-e990-s010.xlsx-five_down_DEGs_list-Unnamed_15
Caption: oocyte‐DEG list, 47 and revealed a series of overlapping DEGs (Figure 5A, see Table **S9**)  Supporting Information  Click here for additional data file
Genes (15): RAP1GAP, PXDN, CNTNAP1, RAB44, SLC12A1, ASIC1, DCHS1, ELANE, HSPG2, NPIPB4, BPI, FUT4, IGSF9B, HTRA3, MLNR

Column: CTM2-12-e990-s010.xlsx-five_down_DEGs_list-Unnamed_18
Caption: oocyte‐DEG list, 47 and revealed a series of overlapping DEGs (Figure 5A, see Table **S9**)  Supporting Information  Click here for additional data file
Genes (8): SCN5A, QRFP, CLSTN3, IFT122, ZNF862, ATP2C2, JAK3, ZHX2

Column: CTM2-12-e990-s010.xlsx-five_down_DEGs_list-Unnamed_19
Caption: oocyte‐DEG list, 47 and revealed a series of overlapping DEGs (Figure 5A, see Table **S9**)  Supporting Information  Click here for additional data file
Genes (8): KIF26B, WDR90, DNASE1L2, CYB561D1, NAA40, MSRA, CCDC17, SMG6

Column: CTM2-12-e990-s010.xlsx-five_down_DEGs_list-Unnamed_20
Caption: oocyte‐DEG list, 47 and revealed a series of overlapping DEGs (Figure 5A, see Table **S9**)  Supporting Information  Click here for additional data file
Genes (7): UPB1, TRIM36, TMEM216, TUNAR, LRRC7, PTPRD, ZP4

Column: CTM2-12-e990-s010.xlsx-five_UP_DEGs_list-Unnamed_1
Caption: oocyte‐DEG list, 47 and revealed a series of overlapping DEGs (Figure 5A, see Table **S9**)  Supporting Information  Click here for additional data file
Genes (277): HOXC5, S100Z, SELPLG, AIM2, LILRB3, CXCR1, C1orf162, IFITM2, CXCR2, OAZ1, SHD, IRF7, ASPRV1, B3GNT7, SECTM1, IFITM3, RAB24, BLK, GALK1, OR2B6, CTSB, KIR2DS4, SEMA3B, FCN1, PRSS23, ZNF684, LAMB3, ITPKC, LRRC37A, LMTK1, PEX11G, FADS2, PLB1, RNF112, PLPPR2, ANGPTL6, CD300LD, ADGRG1, DRAP1, AURKAIP1, AP3B2, IL1R2, NDUFC2, TNFAIP8L2-SCNM1, S100A12, CMKLR1, NCF4, CCDC71L, S100A9, CLIC1, PRKCG, CADM4, ETV5, HLX, CLEC4C, NSUN7, CD55, KCNE1, SOCS3, UBE2F, POR, NOD2, S100A6, MROH6, ALPL, SPACA6, RCAN2, KIFC3, MSLN, PPP1R14A, CST7, DHRS12, BATF, GNG5, INHBE, ABHD17C, RNF166, VPS9D1, HS3ST3B1, SH2B2, RHOG, SH2D2A, TNFSF10, FLOT1, SEMA6B, ALOX5AP, ISG15, ATOX1, ADGRG3, NTN4, TMEM120A, KREMEN1, CLDN11, TNFRSF18, FTL, IL20RB, GLIPR2, TOGARAM2, RGS9, QPCT, SMARCD3, KRT5, PPDPF, NECTIN2, CCDC159, MYO10, C8orf76, HOXC4, S100A11, RSAD2, PRSS36, NFE2, SYTL3, SERPING1, JPT1, ARID5A, UBALD2, RAB36, LRG1, OOSP1, CD163, ITGA7, MAST4, TCN2, INHBB, LGI2, ZMAT5, CCR1, HFE, HERC5, SRA1, PRF1, SLC67A2, MARCO, MX2, RNASE4, CACNA1E, DHRS13, TMEM272, GADD45B, GPR153, PROK2, CD177, C1QC, KAZALD1, MAPK15, PRR22, BASP1, JAKMIP1, NECAB2, FLOT2, TOM1, ISG20, GYG1, BEAN1, FAM90A1, IL18RAP, SPI1, FCGR3B, ABHD11, MPZ, SIGLEC5, MSRB1, CHSY1, CLEC4E, OAS1, SLC2A14, ACVRL1, TMTC1, PLXND1, CPLX2, MKNK1, NAPRT, TMEM273, EXOC3L1, SERPINB1, IFIT1, HES1, GRINA, OASL, OPLAH, ETS2, BORCS8, HLA-G, CERCAM, IL1RN, DDAH2, SLC26A8, NUCB1, SQOR, VWA3B, MAP2K6, LRRC43, AGPAT4, PPM1N, KIR3DL2, ZBP1, TK2, SIPA1L2, FGD4, USP10, NECAB1, IGFLR1, METTL9, LMNB1, NPIPB11, KIR2DL4, ZNF438, GALNT14, MMP17, C2, TMIGD3, INSL3, VENTX, MBOAT7, FCGR2C, BTNL3, IFI35, S1PR4, FUT7, APBB2, PLA2G7, SHISA5, COX6B2, ZMAT4, RPH3A, PHC2, CARMIL3, GBGT1, MXD3, CES1, RHBDD2, ENKD1, B3GAT1, COLGALT2, CYSTM1, PROC, CNIH4, IFIT3, NSG2, BLOC1S1, HS3ST3A1, MT2A, CYP2J2, CDK5RAP2, SPON2, FCER1G, FTH1, PDCD1LG2, RDH10, PMF1, ZYX, COL18A1, EXOSC4, SAP30, SAMSN1, MCEMP1, ADM2, GRN, TNFAIP6, ROPN1L, OSGIN1, ST3GAL4, TLR5, IL10RB, LYRM1, TNFSF13B, C1orf21, C3AR1, MACROD2, TBKBP1, CTDP1, FRMD4B, GABARAP, SCRG1, IFI6, DSP

Column: CTM2-12-e990-s010.xlsx-five_UP_DEGs_list-Unnamed_2
Caption: oocyte‐DEG list, 47 and revealed a series of overlapping DEGs (Figure 5A, see Table **S9**)  Supporting Information  Click here for additional data file
Genes (961): UQCR10, AKR1B1, ITPA, ARL14EP, OLA1, ESF1, NFU1, PTRHD1, NHEJ1, PTPRCAP, GPR65, SMYD3, RPS3, ZNF268, EBAG9, ARHGAP15, NDUFA5, RPL9, DTWD1, GLOD4, NME7, EAPP, APOBEC3G, RPL31, HIGD1A, DPY30, EIF6, FOLR2, MRPL18, PPP2R2B, RPL24, TCTN3, MRPS21, JAGN1, HIKESHI, MIEN1, TMA16, RPP40, COPZ1, IAH1, ZNF749, SUPT4H1, POLR3F, BLVRB, ABCE1, SLIRP, RPLP2, NPC2, RPL10A, PEX11B, MRPL1, ZNF563, CCDC32, RPS9, TIMM23, CD1C, MRPL11, PPA1, DNAJB9, ADPRM, SPAG7, ELP6, TMEM254, PARL, TMEM258, RPL11, OXSM, TXN2, ZNF593, PRDX1, RPF2, PSMA2, NME4, ALG8, MRPS22, RPL37A, COX7C, TAMM41, ZSCAN16, IPO5, POMC, BLVRA, ABRAXAS2, TPI1, GZMA, ATP6V1G1, MTX2, DAP3, GEMIN2, DDX18, SLC7A7, ECD, UTP25, PPIB, RPS29, RPL32, IFT38, PER3, ATP5PO, LLPH, ACSL5, GLIPR1, APOBEC2, NDUFAF1, PHB1, PTER, SF3B6, RPL22, SSX2IP, GTF2H5, GPAM, EEF1D, STYK1, DEMA1, NUTF2, LZTFL1, MRPL27, BEND5, RPS3A, RPL21, ATP5ME, CNOT10, CHEK2, MICOS10, SPAG16, CD8A, TREML1, NDUFB5, FH, ZNF138, NDUFB4, NOP53, MTLN, TAFA1, RPL15, CCL5, EIF3I, ZKSCAN4, ZFP1, HLA-DOB, IMMT, PRCP, HYLS1, C19orf53, OR10G2, ECI2, SS18L2, PAFAH1B3, PASK, ULK4, RACK1, ATIC, JCHAIN, NDUFA13, DRAM2, RPL18A, ALKBH7, UQCRH, NUDT1, CD52, TMEM204, PLIN2, FRG1, C12orf75, CYTL1, TPRKB, CISD1, DNAJC15, ATP5MK, RPS19BP1, RPS21, PCID2, RPL23, XCL1, SPRED1, CD180, PLAAT3, CD14, GPN1, PDCD2L, H2BC12, ZSCAN21, NDUFB7, GIMAP7, RPL3, TYW3, CYCS, DHX32, NOPCHAP1, CRYL1, KLRF1, CD36, CPED1, RBIS, MRPL45, RNF13, FAU, EIF3L, NQO1, TOMM6, EMG1, MLLT11, DDX10, CCDC25, GKAP1, FASTKD2, BRIX1, MRPS33, HLA-DPA1, TEK, RPS20, SLC25A26, RSL1D1, SCO1, RPF1, DCAF13, PSMA6, GYPB, NUP35, HAX1, MMRN1, DDX50, LCMT1, PSMG2, MRPL57, YARS2, DMAC1, BNIP3L, FBL, ABCA4, CSTA, ZDHHC4, POMP, CHCHD1, RPS28, SAMD3, SKIC8, POLR2K, SERGEF, SMIM30, CIAO2A, PHB2, SSR2, SIT1, OGFOD1, MRPL17, UQCRB, PRIM1, CABYR, BZW2, HADHA, HLA-DOA, NT5C3B, LGALS2, ARV1, MIPEP, NDUFAB1, POP5, LPAR6, UBA52, GIMAP2, PFDN6, PPP2R3C, ZNF790, EXOC2, HOOK1, PNOC, RPL41, KBTBD3, PSMD13, TMEM156, SENP8, RPS15, RPP25L, FUOM, RBX1, SNRPD1, MRPL34, TMEM116, MRPL15, LSM7, PSMB5, RWDD2B, NGDN, RPL18, DRC2, FBLN5, RGS10, RPS25, MRPS7, RPL36AL, EIF3K, SYT17, CCDC3, METTL5, SNRPE, COMMD1, MRPL58, PSMD14, SRP72, IFI27L2, NAP1L1, RPS12, SNRPF, PAICS, RPUSD2, RHOC, SAP18, UBB, RABEPK, DNAJC19, LTAP1, ILF2, VDAC3, TPPP3, PDE4B, NDUFA12, DNTTIP2, NME1, AK5, PPP3CC, PTRH2, ACAA2, ADH5, RPS27A, ICOS, EIPR1, RPL35A, PRELID3B, RPL23A, PLAAT4, CD1B, FSTL1, GPX7, RPS6, CELA1, LYRM4, LYRM2, UQCRC2, MBIP, SRPRB, CRTAM, RPL7, PFDN1, HLA-DRA, RPS2, GPR183, NIFK, ADA, OCIAD2, KMO, TPT1, TOMM7, VWA5A, AGPAT5, PSMB4, ANXA2, GNL3, INTS12, MRPS28, EPS8, PYHIN1, NAALADL2, CCT2, TRAM1, ERP27, RBM45, IFT52, RPL5, PSMB7, INO80C, CD96, DRG1, COA4, TIMM10, C12orf57, CATSPER1, CMSS1, SARNP, PPIL3, GZMK, BRK1, LIN9, CD3D, GSTM4, RPL8, CD320, RPL28, PRKACB, POLE4, LY9, DNPH1, NUDT14, PFDN5, ATP5MJ, RPL30, NHP2, UGGT2, HLA-DMA, SKP1, KARS1, AK7, LRRN3, TMED3, CGRRF1, CWC15, CD53, ADK, POLR1E, ZNF350, RPS11, OXA1L, HBB, TMEM256, GSTO1, UTP18, CFAP97, RPS8, RPL12, COX5B, RPLP1, TIMM8B, ZNHIT3, RNASE6, POLE3, RPL7A, ATG4C, HSD17B8, IDH3A, NDUFA11, PEX39, MTRES1, TIGD6, RPL17, ARSK, TRUB1, SYS1, OXNAD1, CD79B, SMDT1, CD160, CCT4, HSPA8, HDIP1, LRRC28, TBC1D19, PI3, NLN, WARS2, NAGS, LIPA, SIRPG, PRORP, ELP2, POP1, TRAPPC3, CISD3, ALKBH3, C1QB, ARL6IP5, KBTBD4, LILRB4, FAM184A, RPL26, SOD1, PPIH, NOSIP, AKR7A2, RPS27L, BDH2, RASGEF1B, IFT22, BAD, RPS19, THYN1, DDX47, LSM5, SERPINF1, RPL27, PDGFD, SDHC, NDUFA7, SNRPD2, PSMA5, ROMO1, XKR3, NOL10, HLA-DMB, SEC61B, ATP5MC1, RPLP0, ZCRB1, PSMA4, ADSL, CD34, SNAPIN, RALA, NDUFA8, RUVBL1, TRAPPC2B, ZNF583, ATRAID, CRYZ, CAMLG, ZNF16, CHI3L2, BIRC7, POLR1F, GLO1, SMAD1, MYL12B, CCT6A, RPL36, EIF2B3, CDK5, ANAPC13, ICAM2, RTP4, RAB2B, GEMIN6, LGALS3, PIGP, HSCB, MED30, CTSH, MDH1, SMIM20, PHF5A, RPP30, PTPMT1, SELENOH, CLNS1A, TSLIG1, FARS2, ZSWIM7, NDUFB1, AK6, IFIT1B, TRMT10C, TOMM22, HBZ, UTP4, RIOK2, HCAR2, DHX57, MRPL47, PPIL1, TRMT11, CTSW, RPL34, NUP88, CD48, NDUFS5, SERF2, RPL29, ZNF322, TMEM9, NOP58, FKBP3, ANAPC10, LPXN, HNRNPC, DGCR6L, EMP3, GPR18, THG1L, HSP90AA1, COPS4, COX6A1, USE1, HIGD2A, MRPS12, TRIAP1, MMAB, RPS7, HNRNPA1, MBNL2, COA6, COX16, ELOC, AIMP1, EXOSC1, ZNF433, SDHAF2, CHMP4A, LEPROTL1, SNRPG, MRPL40, HAT1, SHLD2, ZNF32, MRPS11, MRPL12, CACNA2D3, PSMB6, COMMD6, ETFRF1, TMEM135, RIPK2, BORCS7, NAAA, COX6B1, CMPK1, PDCL3, RPSA, ATP5MG, SLC25A12, CD247, P2RX4, PCCA, RMND1, TOMM70, CYTIP, SELL, FBXO25, ESD, RPL38, VNN2, POLR2G, TMEM101, SNU13, PPBP, MRPL3, PMVK, TATDN1, RPL14, POLR1H, OSTC, PPAT, TMEM126A, IL23A, CCR6, NLRP14, SNTA1, MGST2, TAF12, NDUFS4, HACL1, POLR1C, OST4, RPL35, CERKL, MRPL46, RPS14, TXNDC9, AKAP7, BMP3, DUSP12, CINP, NDUFB8, RPL6, EIF2D, CFL2, RGS13, NDUFAF2, SSBP1, LDHB, TAF9, HMOX2, STYXL1, PUM3, VPS45, GPHRA, NOP56, FARSB, TIMM50, CCDC107, RNF8, RPL37, DYNLL1, TIMM9, HSBP1, ZNRD2, UCHL3, SF3B5, NAE1, NPM3, ZNHIT1, ABHD14A, ZNG1A, TC2N, PSMB10, CUTA, TMEM205, C8orf88, CIAPIN1, EIF3D, IGLL5, PKIG, TPD52, TDRD3, TMEM147, OXCT1, SLC66A3, HLA-DPB1, NOB1, ELOB, DECR1, MS4A7, SPRYD7, ZNF22, TOMM5, PSMC1, NSMCE1, NDUFAF4, CRIP1, CPVL, PDE7B, TTLL1, CD244, EMC7, NDUFS8, GTF3C6, ATP5MC3, MRPL54, BCCIP, CFAP68, CCDC138, MAGOHB, UBC, LY86, SUMO1, MYL4, HSPE1, GTF2A2, MRPL33, XRCC6, EXOSC9, RRAS2, ALDH1A1, BZW1, GYPA, SEC11C, LDAH, NECAP2, SNX6, NSA2, NDUFS3, COA3, CHAC2, MRPL48, RPS18, PSMB9, SELENOW, YOD1, EEF1B2, SYF2, AAR2, RPL26L1, TMEM121, RPS24, THAP12, NDUFB6, SUB1, MRPL21, NOC3L, CTNNBL1, RPS17, ANXA2R, TMSB10, ZNF287, MT1X, RAB23, RPS27, CCNB1IP1, MTERF1, NPM1, COX7A2, ZFP82, PEX3, EIF2A, LRRC8C, PWP1, RIOX2, PSMC2, MRPL39, EI24, CALM2, HBD, TMEM223, RWDD1, SRP14, PRMT1, TMIGD2, COPS9, ERH, MRPS18A, TMEM134, GATB, PAK1IP1, NDUFB2, C5, ALDH7A1, UQCRQ, RAN, KGD4, ZNF277, TMEM208, ATP5F1E, CWF19L2, EARS2, ALG1, VKORC1, MICOS13, GRAP, L3MBTL4, RPS23, RTCB, MRPS23, RPL13A, NDUFA9, FCER1A, DPH5, COPS2, VPS25, UFC1, MTIF2, EIF3H, COPS5, SMIM26, GKN2, CCT3, TRAT1, SLAMF6, CNIH1, STAP1, FAM162A, MCUB, UBE2N, COMMD9, HBG1, RPS5, UQCR11, GZMM, ACKR3, THNSL1, NUDCD1, TM2D2, COX4I1, MYCT1, NDUFA3, SPINK2, COX6C, NDUFA6, BOLA3, TYW2, EIF4B, ZBTB10, STX8, FIS1, UBL5, MRPS35, VPREB3, ATP5F1A, CZIB, NPIPB6, CD2, RPL19, IFTAP, ATP5PF, BNIP1, MGST3, RNF181, LAPTM4A, KIT, RPL4, MEA1, IMPDH2, RPS15A, SDF2, HDDC2, COX14, RRN3, DNLZ, C18orf21, SLC39A6, SAMM50, APRT, KYNU, NDUFB9, KBTBD8, TXNDC12, MRPS18B, KLRB1, HCST, PALB2, IFI30, OCM, TSTD1, SNX4, TMA7, RTRAF, APTX, ZFP2, EEF1G, GON7, COQ5, RPS16, DPM3, ABHD14B, DDX1, ATP5F1C, CDK4, SUMO2, NAA38, CD86, ELP4, GLIPR1L1, CCT7, PSMB3, RWDD2A, DIO1, ERG28, SLC25A17, NACA, TMEM69, NOA1, ATP5MC2, SNRPB2, HLA-DQB1, GIMAP4, AHSP, BLOC1S2, RPL22L1, PROM1, FAM111B, RPS13, TPK1, ERAP2, EEF1A1, HINT1, HNMT, WDR12, MPLKIP, CNPY2, EIF3M, VAMP8, ACP1, COMMD10, HLA-DQA1, DAD1, REG4, TMX2, MAGOH, IDH3B, RPS26, EFNA4, IFT46, CPA3, PSME2, TMEM18, MRPL36, CTSO, CD8B, VAMP5, CCR9, PEBP1, SLC41A2, MRPL30, RPL27A, MRFAP1L1

Column: CTM2-12-e990-s010.xlsx-five_UP_DEGs_list-Unnamed_3
Caption: oocyte‐DEG list, 47 and revealed a series of overlapping DEGs (Figure 5A, see Table **S9**)  Supporting Information  Click here for additional data file
Genes (704): MOB1B, FSTL3, LPIN3, BCL3, PRPF31, PLEKHO1, WNT5A, RBM43, MAP3K2, C5orf58, PPRC1, ABCD4, ADAMTS14, ACADVL, TTC16, MUC3A, RFT1, DNHD1, UXT, CD200, KCNK1, WNK2, PDGFC, CYB5A, NPLOC4, STX5, HTR7, CSDC2, WBP1L, TCFL5, DOT1L, DGLUCY, MYOM3, TRPV4, SPRED3, CDC25B, SPDYE18, SNIP1, SLC4A11, PTGDR2, RCC2, TBC1D22A, SHLD1, SPRY4, PRSS16, FOXI3, CSKMT, TMEM187, TRIP6, TIAM1, CYB561D2, EGR1, NPM2, FOXL2NB, PCNX3, FGF1, INPP5J, SPANXN3, RANBP1, PCYT2, IL15RA, SIL1, LETM1, SCAF4, USP43, FAF1, KCNJ12, OR8D1, CORO1C, MRPS26, IL6ST, COLEC11, BCL7B, LPCAT4, FBXO31, ACTR3C, PDK3, CAMKK1, UVRAG, JPT1, SLC7A4, NATD1, LEFTY2, KMT2D, UBA1, HIP1, SQLE, ABCC10, BHLHE40, TCIRG1, DLK1, ZMIZ2, HMOX1, BRD3, PATE2, NR2E3, CXCL1, PML, STAT6, NPTX2, VCAN, INTS15, PRR12, STARD3, ACSS1, BRPF3, SPEN, ATG101, GRB2, LAP3, RNF113A, FAM133A, DAZAP1, EEF2KMT, TCEAL7, NIPA1, RAB33A, PHF23, TP53TG3D, CDC20B, NDEL1, TCF3, AIRIM, DDX60, TSPAN9, TSPYL5, UTS2B, TUBGCP6, SLC23A2, FGF8, JRK, HEBP2, CAPN14, RAP1GAP2, TBC1D3L, IMP4, GSR, INPPL1, DNAJC30, C1orf159, NOX5, TTC38, DPP4, NDUFB10, ELP1, LRRC23, CPSF4, KIF21B, NELFB, CIRBP, PPARA, PNMA1, NT5M, LANCL2, EXTL2, TMEM171, BCS1L, RIPK1, NR2C2AP, GUCY2C, EFHD2, SEC11A, MAP3K3, SSR3, GTSE1, PLEKHJ1, IGFL2, ZNF367, UQCRFS1, NCLN, IRS2, OR2L2, DCAF4, PRDX4, CCKBR, SYTL5, SFXN3, DEGS2, IP6K2, ZDHHC24, CCDC127, PITPNM1, BAG2, C1orf35, FBXO6, FAM171A1, HAUS8, FHIP1B, ATP8A2, TGFB1I1, STK40, ZNF219, ORAI3, SEPTIN9, PMP22, RBM42, POM121C, MRPL4, DMRTC2, PINK1, CA8, BEX4, RAB3IP, RAB11FIP4, PLD6, CCDC69, ANKRD52, THEM6, GFI1, CD81, FAIM2, FN3K, KLC2, NFATC4, UBXN1, PAK4, TMEM44, JUP, NEFM, TGIF1, ENGASE, ZNF282, GUCA1A, TMEM39A, SMAD9, DYNLT1, CCDC85B, NOM1, POP7, DUS1L, F2RL1, NDP, CYC1, SLX9, PSMD8, FBXL19, ENTHD1, UTP14C, RFC4, ASB1, PTOV1, RAP1GAP, ZSCAN12, CDC34, PRPSAP2, RDH11, MAEA, CFAP91, SH3GLB2, MROH1, CHMP6, GIGYF1, ISG20L2, ARMCX4, HYCC2, CD46, LRAT, PLEC, ASB7, AMMECR1, LRRC61, RTL8C, RNH1, SMARCA1, TIMP1, FOSB, ENDOV, FBLIM1, CNPPD1, SMIM13, GALNS, DNAL1, ERVFRD-1, THNSL2, GSDMB, MYO15B, ZSCAN5C, SUMO3, DRAM1, GLRX, CUL7, AP3D1, SLC30A3, MAP1LC3C, E2F7, NBR1, RAB11FIP5, STARD13, COL5A1, ATP5IF1, CDH20, UMODL1, ASPSCR1, PGM2, TBCD, ADORA2B, SF3A1, BCO1, ARHGDIG, SLC38A12, CHCHD2, DPP7, JPT2, PRDX5, CALB2, QSOX1, ANKRD37, RFNG, TSNARE1, ACP3, VMA22, PEBP4, IL10RA, TIMCC, IGFBP6, FOXO3B, JPH1, ZNF688, SRPX, ADHFE1, ZNF395, CTNNAL1, CRELD2, DHRS1, TNFRSF12A, CACNB1, COMMD4, ZMYND19, LDLR, IL22RA2, ITGB5, MSN, RASSF7, MAN2B2, CRTAP, DAND5, SCCPDH, FAHD2B, PHYKPL, PRSS35, NPR3, ATP10A, DYNC2I2, BTN2A2, RUNDC1, NELL2, FLNC, EHD1, LIN7B, TMEM179B, ARL10, PWWP2A, MYH7, CDC42EP4, RASSF5, ATL1, CEP170B, SQSTM1, NPAS1, THRA, COL26A1, ISCU, CEACAM21, NCKAP5L, NXN, KIF12, TFPI, OTUB1, ALPI, SLC5A6, THAP4, NACAD, DCXR, MCRIP2, NAT9, CORO2B, CDC14A, AAMP, ST6GALNAC4, GCLC, DUSP23, SLC51A, PTPN21, HACD3, POGLUT1, NUDC, DPY19L1, IL18, MYH3, ZNF672, PPIC, TNFAIP2, GPX4, AP2S1, DMC1, CCS, CREBRF, RALGDS, ZAR1L, HSPBP1, PRRC2A, GRK6, STAMBPL1, TM4SF1, PLEKHM2, HSPB1, ZDHHC11, DCN, AXL, LIMK1, COL4A3, RECQL5, ROBO3, MRFAP1, CLCF1, RHPN1, MRGPRX3, ZSCAN4, ST3GAL2, FBRS, USP36, A4GALT, PPP1R3E, EIF5A, STRN4, TFPI2, DIRAS1, SPECC1L, SBK1, PCGF3, CD24, ARMH1, REC8, DDX19A, FHDC1, TEX264, TOR1B, MAPK8IP3, HSD3B7, CCNH, SETD1B, ZC3H4, PMPCB, DLL3, USP18, RANGAP1, COQ2, DVL1, FAM174C, TIA1, ZNF777, ABHD1, TENT5B, ATF5, WDTC1, ABR, TMEM26, PRDM16, DDX41, KEL, SLC7A5, SKI, INSIG2, CCDC97, AUP1, HTR3C, SV2A, IL7R, MYCL, TSEN34, TUBAL3, AOC3, ZDHHC8, NOTCH2, CFL1, SLC61A1, JTB, TMUB2, MAD2L1BP, KCNK3, SLC30A10, ASXL1, SMPD1, GAREM1, CLTB, BNC2, TOR3A, CCNO, RGL1, MYDGF, NSMAF, TMEM229B, SPR, EIF4A3, EPG5, ZFPM1, PTGS2, HCFC1, ST6GALNAC6, SIDT2, LDHA, ALPK1, GPR34, ALKBH6, SORCS2, TM7SF2, GPRASP1, KCTD15, PRSS33, RBM38, NAA10, HLA-DRB5, ZNF444, TBX20, FBXL6, TMEM150B, ZMIZ1, ST3GAL1, HIPK4, HSPB3, RBPMS2, GBA2, GRIN2C, CYTH3, G0S2, SAMD5, ARHGAP33, ULBP2, OXTR, TRIM66, PECAM1, MAP1S, ZFP41, PTX3, SLC1A6, RNF121, DAG1, BAIAP3, SLC45A4, KCTD18, ACTL7B, USP46, FADS1, LRRC45, EAF2, ACAA1, NTHL1, KCTD12, NXF1, KRI1, CIB2, COL6A1, ZFAND3, SMARCD2, LTO1, HIP1R, ALLC, FAM110A, SLC35E2B, TMEM255B, CCDC8, C6orf52, KCNJ10, CALHM2, CYP26B1, SLC43A3, PTPRM, GPR107, SYNDIG1, LAMTOR5, ELOA, ALYREF, SERPINA5, PDXK, MCRIP1, ZNF354A, RAD9A, TMEM217, IRF3, WDR25, PRKCE, CRELD1, MDFIC, ISYNA1, ACOX3, CORIN, KIF3C, SLC9A3, FZR1, ZSWIM6, DERL3, TRAF2, KLHL11, CIMIP5, CCN4, MSRB3, SLC25A39, ACOT4, QNG1, MMACHC, PILRA, TMOD1, STXBP2, FKBP11, FIBCD1, CDK10, FOS, RBM8A, ATG2A, ERCC2, IGSF9, UCHL1, LRRC75A, ATXN7L2, SASH1, GYS1, DGKQ, DDB2, CCDC106, SHMT1, SACK1E, CYRIB, SLC36A2, LONP1, PEX16, WDR83OS, CASP7, RGS12, HCN4, TTLL12, RAB3IL1, PTPRZ1, COPG2, GHDC, BEND3, HIRA, MLXIPL, SDHAF1, CDH5, PIANP, ANKRD36B, BRSK2, MRPL22, WRAP73, PCDH1, FANCF, CCDC137, ATG13, SBF1, PNKP, ANAPC2, SLCO4A1, SKIC2, GAA, RCN1, FCRLB, NADK2, KCNV2, DOK2, CCIN, ZNF746, PPIF, CARS2, ZNF710, ATP5F1D, CALM3, DCAF8L2, RAX, JHY, NEURL1, FAM110C, TNFSF13, ACCS, SPOCK2, DMKN, AREG, HSPG2, FAM50A, RELB, KAT5, KCNN3, CCDC184, TONSL, PNPO, POU3F2, SLC17A8, D2HGDH, TRIM50, HMGCL, TMEM87B, UFD1, MRPL2, C2CD2L, CSNK1G2, HSD11B1, RNASEH2C, C5AR2, TMEM165, DECR2, ARHGEF11, EPPK1, ARPC1A, SLC2A6, KRT7
